Paper: PMC10298768
Gene lists read by software from the paper's tables and supplementary files (Rummagene). Names were converted to human gene symbols, whatever the organism studied; row order is not kept.

Column: pone.0287750.s002.xlsx-图-Unnamed_0
Caption: (XLSX)  Click here for additional data file
Genes (8): C4A, C5, C7, C2, C3, C9, C6, C12orf57
